Paper: PMC5775983
Source: Rummagene, which extracts columns of genes from supplementary tables. Genes are given as human symbols even where the study used another organism, and not in the table's order.

Column: 10571_2017_Article_515.nxml--Gene_name
Caption: To gain an insight into potentially shared targets of murine and human miR-**1**  Human miR-132-3p validated targets and the references for their validationTJAP1CRKTLN2RFX4RB1SOX5ZEB2CDKN1ASIRT1IRAK4FoxO1STAT4SOX4NR4A2AChEEP300RASA1HBEGFMECP2
Genes (17): RASA1, CRK, RFX4, TLN2, HBEGF, ZEB2, STAT4, CDKN1A, EP300, NR4A2, SOX5, RB1, IRAK4, MECP2, TJAP1, SOX4, SIRT1
